Paper: PMC8948581
Gene lists read by software from the paper's tables and supplementary files (Rummagene). Names were converted to human gene symbols, whatever the organism studied; row order is not kept.

Column: ADVS-9-2102620-s001.xls-Antibodies-Antibody_names
Caption: previously described.[ 4 ] The detailed information of antibodies used was listed in Table **S1**  Supporting Information  Click here for additional data file
Genes (11): STAT1, CD274, GAPDH, CD68, CD63, CD8A, PTEN, MRC1, CD4, SOCS1, AKT1
